Paper: PMC11614693
Gene lists read by software from the paper's tables and supplementary files (Rummagene). Names were converted to human gene symbols, whatever the organism studied; row order is not kept.

Column: 41593_2024_1774_MOESM3_ESM.xlsx-ST3-Gene
Genes (139): ABTB3 ADAMTS3 ADAMTSL1 ANK1 ASIC2 ASTN2 ATRNL1 CA10 CACHD1 CACNA2D3 CALB1 CARTPT CBLN2 CD22 CD74 CDH6 CHODL CLSTN2 CNTN5 CNTNAP5 COL11A1 CSMD1 CTSS CUX2 DACH1 DCC DCLK1 DCN DGKG DLC1 DLX1 EBF1 EGFR ETNPPL EYA4 FBXL7 FEZF2 FGF12 FGF13 FOXP2 FRMPD4 GAD2 GALNTL6 GPC5 GRID2 GRIK3 GRIN2A GRIN3A GRIP1 GRIP2 GRM7 GRM8 HCN1 HPSE2 HS3ST2 HS6ST3 HTR2A HTR2C ID3 ITGA8 ITGB8 KAZN KCNIP4 KCNMB2 KIAA1217 KIRREL3 L3MBTL4 LAMA4 LAMP5 LHX6 LRP1B LRRC4C LRRK1 LUZP2 MEIS2 MOG NDNF NFIA NKAIN2 NLGN1 NOS1 NOSTRIN NPAS3 NPY NRG1 NTNG2 NXPH2 PALMD PAX6 PDE4B PDGFD PDZD2 PEX5L PLCB1 PLD5 PRKG1 PRRT4 PVALB RBFOX1 RBFOX3 RFX3 RGS12 RGS6 ROBO1 ROBO2 RORB RYR3 SATB2 SCUBE1 SEMA3E SEMA6D SLC14A1 SLC24A2 SLC32A1 SLIT3 SMYD1 SNTB1 SORCS1 SORCS3 SOX6 STXBP6 SULF1 SV2C TACR1 TAFA1 TENM2 TH THEMIS TLL1 TMEM132D TMEM255A TNR TOX TSHZ2 UNC5B VIP ZMAT4 ZNF385D ZNF804A

Column: 41593_2024_1774_MOESM3_ESM.xlsx-ST3-ensembl; 41593_2024_1774_MOESM3_ESM.xlsx-ST3-Vizgen_Gene
Genes (140): ABTB3 ADAMTS3 ADAMTSL1 ANK1 ASIC2 ASTN2 ATRNL1 CA10 CACHD1 CACNA2D3 CALB1 CARTPT CBLN2 CD22 CD74 CDH6 CHODL CLSTN2 CNTN5 CNTNAP5 COL11A1 CSMD1 CTSS CUX2 DACH1 DCC DCLK1 DCN DGKG DLC1 DLX1 EBF1 EGFR ETNPPL EYA4 FBXL7 FEZF2 FGF12 FGF13 FOXP2 FRMPD4 GAD2 GALNTL6 GPC5 GRID2 GRIK3 GRIN2A GRIN3A GRIP1 GRIP2 GRM7 GRM8 HCN1 HPSE2 HS3ST2 HS6ST3 HTR2A HTR2C ID3 ITGA8 ITGB8 KAZN KCNIP4 KCNMB2 KIAA1217 KIRREL3 L3MBTL4 LAMA4 LAMP5 LHX6 LRP1B LRRC4C LRRK1 LUZP2 MEIS2 MOG NDNF NFIA NKAIN2 NLGN1 NOS1 NOSTRIN NPAS3 NPY NRG1 NTNG2 NXPH2 PALMD PAX6 PDE4B PDGFD PDZD2 PEX5L PLCB1 PLD5 PRKG1 PRRT4 PRRX1 PVALB RBFOX1 RBFOX3 RFX3 RGS12 RGS6 ROBO1 ROBO2 RORB RYR3 SATB2 SCUBE1 SEMA3E SEMA6D SLC14A1 SLC24A2 SLC32A1 SLIT3 SMYD1 SNTB1 SORCS1 SORCS3 SOX6 STXBP6 SULF1 SV2C TACR1 TAFA1 TENM2 TH THEMIS TLL1 TMEM132D TMEM255A TNR TOX TSHZ2 UNC5B VIP ZMAT4 ZNF385D ZNF804A
